Paper: PMC8828848
Gene lists read by software from the paper's tables and supplementary files (Rummagene). Names were converted to human gene symbols, whatever the organism studied; row order is not kept.

Column: 41598_2022_6001_MOESM2_ESM.xlsx-DEGs_High_vs_Low_Diarrhoa-Supplementary_File_1_Results_of_differential_gene_expression_analysis_High_vs_Low_diarrhoea_with_normalised_gene_count
Caption: group in this study, the list of identified DEGs is presented in Supplementary File **S1**  Supplementary Information 2
Genes (530): CAP2, PRIMA1, CLMP, CCDC136, AKAP12, STON1, COL27A1, CACNA2D1, HSPB7, DST, IRAG1, CHRM2, PTPN14, RHOJ, CCL5, PCP4L1, TREM2, JPH2, PRSS35, GJC1, CSPG4, RCAN1, RIC3, PLCB4, BEND6, SVIL, PLXNA4, MYLK, BEST4, DYNC1I1, GUCA2A, KCNB1, HOXB2, CRYBB1, PRSS22, THBS2, FAT4, MAP3K20, SLITRK5, TYROBP, DTNA, KCNMA1, TPD52L1, PDZD2, RILPL1, MTURN, RINL, JMY, ZNF853, GSDME, SCN5A, COL6A3, PHLDB2, KLHL42, FXYD1, LARP6, ARHGEF25, ATP1A2, IGF2, BNC2, TENT5B, MSANTD3, SMARCD3, TMTC1, KCNQ4, EFEMP2, CDNF, DDIT4L, PRDM8, LANCL3, RSPO3, FGF11, GUCY1B1, MTCL1, POPDC1, RAI2, MYT1L, RRAS, ITGA5, LHFPL6, BPI, SYNC, MUSTN1, DES, DNAH3, FADS3, LRRC72, ENAH, RAB34, SLC60A1, CALD1, RBPMS2, GZMA, B3GAT2, PCOLCE2, MLXIPL, FN1, RASSF8, FRZB, SYT12, MMP16, OLFML2B, ZNF503, KCNE4, TGFB1I1, TPPP2, AOC1, PLD4, WDR35, BCHE, SYNPO2, PRKAA2, SHISA4, COL5A1, EHD2, KCNIP1, PPP1R14A, THBS1, DUSP3, SPATA17, P3H3, FETUB, RGMA, SHANK1, ANKRD6, BTC, GNB5, DNM3, SNPH, CEMIP, GDNF, TNC, KCNAB1, HSPB6, LRRN1, DCLK2, FOXP2, PLIN4, KL, MNS1, RSPH9, LIMS2, PRKD1, ACTG2, PLAT, ITGAX, HECTD2, GPR153, MRGPRF, LRG1, ATP6V1B1, CC2D2A, WASF3, DCBLD2, PDE1A, SHF, ROR2, GLIS3, PRDM5, EML1, ARHGAP24, LRRC55, WFDC2, ANOS1, PPP1R12B, TCF7L1, IFT27, IDO2, NTNG1, FGFR1, LRRC3, ZFHX4, ATP2B4, MAML2, TNS1, SSPN, SLC2A2, SORBS2, SDK2, FAT3, SHISAL1, RGS4, CCDC9B, VIT, ZCCHC24, SNAP25, PPARGC1A, PTGIS, MPPED2, FIBIN, TSHZ3, SLC8A1, BFSP1, TP53INP2, PPM1E, A4GALT, PRDM6, PROB1, ST8SIA2, FKBP10, SGCZ, SOX11, AKAP6, MLLT11, RUNX1T1, NEXMIF, FSTL3, CSRP1, CD6, MTUS2, MANEAL, CACNA1C, PTPRU, THSD7A, MSRB3, CD74, PRR16, FCGBP, MTSS2, FLRT2, RRAD, TMOD1, SPTSSB, RGL3, ADAMTS17, MYH11, FERMT2, EGLN3, PTGS2, NPAS3, HS3ST2, RYR3, SPEG, CPED1, DACH2, FMOD, RBMS3, RFX2, GC, DENND2A, TPPP3, PPP1R3C, GREM1, NCS1, ZSCAN22, SMYD1, NACAD, DGKG, SALL2, RAI14, HAAO, LYZ, VCL, DNAJB5, GLP1R, SEMA3C, ME3, ZNF385B, DUOX2, MAPK4, COL8A2, PALLD, SVOP, MXRA7, PPP1R12C, CLDN18, ACTA2, FAM184A, SLC16A9, ROBO2, SYNM, PARD3B, CAVIN2, BOC, MYOM1, TSPAN2, INHBA, CHRDL1, TFF2, CHRDL2, ANKRD23, GPR25, DAAM1, CPZ, FNDC5, CYS1, ZBTB47, SLITRK3, NOVA1, GRIK5, FLNA, CACNA1H, SCUBE2, KIF5C, SI, PTGES3L, SNCAIP, TKTL1, PRUNE2, RBPMS, TMEM17, TMT1B, P3H2, RAB6B, ANTXR1, XCR1, FBXL22, PCDH7, CFL2, SPARCL1, TGFB2, LAMB1, FRRS1L, AFAP1, EPHB1, ARHGAP10, ZFPM2, TANC2, ARHGEF40, NEK11, TGFB3, CAVIN1, NMNAT2, SH3GL3, LTF, LTBP3, KLHL41, MYZAP, RAPSN, PYGM, LOX, PDLIM3, DMPK, WWTR1, DPEP2, CCDC160, ARHGEF10L, SLC18A1, GUCY1A1, CCR3, PFN2, ST6GALNAC1, RRAGD, TTC6, PDZRN4, LTBP1, MAP7D1, PPP1R9A, LYPD5, LMOD1, CLIC6, RDH12, ITGB1BP2, VGLL3, TFF3, MAMDC2, PROM2, TEX28, TACR2, TTI2, CREB3L3, RYR2, OSR1, WTIP, PPP1R12A, LOXL4, GOLIM4, SERTAD4, FZD8, LYPD6, ARHGEF17, NDRG2, PRICKLE1, RIMS1, CES2, EFNA5, CCDC8, NFATC4, CAND2, NPTXR, MAP1B, CILP, SLC6A17, HSPB8, NIPAL4, TRIM9, PNP, ADAMTSL1, SMTN, TEAD1, SSC5D, TUBB6, CDKL2, MPDZ, SLC6A2, STUM, ZG16, FGF10, DRC4, KANK2, WDR17, RAB33A, HAGHL, HOXA4, FBXO30, CREB5, CCN4, TPM1, ELN, PRKG1, DIP2C, AHNAK, CNTN3, FOXF2, PLEKHH2, PDGFD, THBS4, RBM24, SLIT2, THPO, TMEM150B, CGNL1, TACR1, FGF5, WASF1, A4GNT, DACT1, LGALS1, SLC2A4, LURAP1, ZNF532, NEXN, PPP1R14C, AK4, KLHDC8B, EMP2, ME1, DGKB, FBXL7, TNFRSF19, DDR2, ALPK3, DACT3, AMOTL1, DAAM2, ZEB1, NACC2, IGF1, PGM5, DYRK3, SETD7, BMAL2, NRP2, HOXA2, GPR63, SH3PXD2A, SLC26A7, HSD11B2, CACNB2, DIXDC1, HOXA3, MAP1A, SCD5, CDK14, GEM, CERS3, TMEM252, EBF2, KLF15, SAMD4A, FREM2, BICC1, TMEM47, ANTXR2, ETV4, SORBS1, ADAMTSL3, INPP5A, TNFSF18, EYA2, ABI3BP, EPM2A, ADAM33, NEK10, NES, SOX5, CCR10, BDKRB1, SVEP1, DNAH17, ZNF462, FHL1, MEIS1, BPIFB2, TYRO3, IFIT1, APOA4, TMEM82, QPCT, CRYAB, TMEM200A, MCAM, C1QA, PKD2, FLNC, CD55, ITGB3, PWWP3B, KIRREL1, METTL24, NAV3, GNLY, GLI2, CLCA1, FILIP1, KCNIP4, REEP1, DUOXA2, TRNP1, ZMAT1, SLC35F1, TUB, SHC2, SOBP, PTPRS, EFNB3, DKK3, PLA1A, CD300LB, EPHA7

Column: 41598_2022_6001_MOESM3_ESM.xlsx-STRING_PPI_Stats_Down--Supplementary_File_2_PPI_network_by_STRING_database_for_down-regulated_DEGs_in_HD_High_Diarrhoea_or_diarrhoea-susceptible
Caption: processes and KEGG pathways associated with each SN cluster are presented in Supplementary File **S2**  Supplementary Information 3
Genes (28): CLCA1, HAAO, PLD4, CCL11, HLA-DMA, C1QC, ITGAX, CREB3L3, APOA4, FCGBP, CD300LB, CD74, SLC2A2, TDO2, CCL5, HLA-DRA, GZMA, KYAT1, TYROBP, CCR3, TFF3, FETUB, CCR5, KMO, C1QB, KYNU, C1QA, LYZ

Column: 41598_2022_6001_MOESM3_ESM.xlsx-STRING_PPI_Stats_Down--Unnamed_1
Caption: processes and KEGG pathways associated with each SN cluster are presented in Supplementary File **S2**  Supplementary Information 3
Genes (22): APOA4, CCL5, IDO2, ZG16, TDO2, FCGBP, BEST4, HLA-DMA, KYNU, CCL11, PNP, C1QB, KYAT1, C1QC, KMO, TFF3, HAAO, FETUB, TREM2, CCR10, TYROBP, CD74

Column: 41598_2022_6001_MOESM3_ESM.xlsx-Down-_SN2_BP-Unnamed_8
Caption: processes and KEGG pathways associated with each SN cluster are presented in Supplementary File **S2**  Supplementary Information 3
Genes (8): PNP, KMO, FETUB, SLC2A2, HAAO, KYNU, TDO2, APOA4

Column: 41598_2022_6001_MOESM3_ESM.xlsx-Down-_SN3_BP-Unnamed_8
Caption: processes and KEGG pathways associated with each SN cluster are presented in Supplementary File **S2**  Supplementary Information 3
Genes (6): CD74, TREM2, PLD4, TYROBP, LYZ, C1QC

Column: 41598_2022_6001_MOESM3_ESM.xlsx-STRING_PPI_Stats_-Up-Supplementary_File_PPI_network_by_STRING_database_for_up-regulated_DEGs_in_HD_High_Diarrhoea
Caption: processes and KEGG pathways associated with each SN cluster are presented in Supplementary File **S2**  Supplementary Information 3
Genes (266): RUNX1T1, PDLIM3, SLC35F1, TKTL1, FREM2, FRZB, FGF11, THBS2, ITGA5, EFNB3, CDK14, RIMS1, TEX28, DST, MLLT11, ANOS1, PTGS2, ZNF503, EYA2, GRIK5, RGMA, CACNA1C, VIT, FXYD1, ALPK3, PPP1R12A, RRAS, WASF3, CAVIN1, DUOX2, SERTAD4, ITGB3, LAMB1, KCNMA1, KL, SOX5, PRKAA2, ELN, TANC2, SPTSSB, FLNC, GNB5, DKK3, SOBP, DUSP3, TNC, MPDZ, DDR2, RRAGD, PPP1R14C, FLRT2, PROM2, SSPN, DDIT4L, MAP1B, ABI3BP, PDZD2, CRYAB, TMTC1, SVOP, MXRA7, IGF1, NPTXR, NTNG1, PDZRN4, INPP5A, SCN5A, FBXO30, SPARCL1, MMP16, FHL1, ACTG2, POPDC3, ZNF385B, TEAD1, MEIS1, PRDM5, SMTN, ZEB1, NAV3, NFATC4, SYNM, MYH11, RIC3, ARHGEF40, EGLN3, PPP1R3C, NRP2, DYRK3, EMP2, CFL2, TNS1, SNAP25, ATP1A2, FN1, AHNAK, IFT27, B3GAT2, GLIS3, TMOD1, PLCB4, CAVIN2, DGKG, RYR3, DYNC1I1, FIBIN, NOVA1, FILIP1, ADAMTSL3, WASF1, RBMS3, SEMA3C, DCBLD2, BOC, PALLD, ITGB1BP2, SVIL, KCNB1, PPP1R14A, FGF5, PPM1E, TPM1, SPEG, ZFHX4, MTUS2, PTGIS, FADS3, FNDC5, NPAS3, PFN2, TFF2, NEXN, SAMD4A, ANTXR2, RYR2, EFEMP2, MYLK, PTPN14, RHOJ, BTC, PPP1R12C, MAP1A, PRKD1, VGLL3, MCAM, RAI2, VCL, ENAH, BMAL2, HSPB7, WTIP, A4GALT, MANEAL, BFSP1, PRKG1, PDE1A, LTBP1, PRSS35, LIMS2, EBF2, TYRO3, ANTXR1, RAI14, SH3GL3, HS3ST2, CACNA2D1, COL5A1, LRG1, NIPAL4, PARD3B, MRGPRF, BNC2, CSRP1, RBPMS2, CSPG4, KLHDC8B, ROBO2, TCF7L1, CILP, SYNPO2, CHRDL2, COL6A3, AMOTL1, SLC8A1, KIF5C, LRRN1, DES, THBS4, GPR153, SDK2, IRAG1, ZCCHC24, IGF2, SHC2, ME1, SVEP1, GDNF, CREB5, TGFB2, SH3PXD2A, MYOM1, RSPH9, PCOLCE2, LARP6, GLP1R, INHBA, CHRDL1, FGF10, NES, AKAP12, PDGFD, DGKB, RASSF8, MNS1, MPPED2, ETV4, PLXNA4, KLHL42, THBS1, LTBP3, RFX2, ARHGEF10L, DAAM1, PRDM6, KCNQ4, EHD2, SLC2A4, PRDM8, NEXMIF, AKAP6, DIP2C, TMEM17, DMPK, FERMT2, COL8A2, SNPH, SLC6A2, ST8SIA2, FAT4, SHANK1, CAP2, KANK2, JMY, FKBP10, FLNA, GC, RBM24, EFNA5, GLI2, PGM5, WDR35, PRUNE2, RBPMS, SYNC, SORBS2, PRICKLE1, CNTN3, ACTA2, CACNB2, MAML2, TGFB1I1, SMYD1, TRIM9, KCNIP4, PHLDB2, PRIMA1

Column: 41598_2022_6001_MOESM3_ESM.xlsx-STRING_PPI_Stats_-Up-Unnamed_1
Caption: processes and KEGG pathways associated with each SN cluster are presented in Supplementary File **S2**  Supplementary Information 3
Genes (276): LOX, PRSS22, PARD3B, GJC1, METTL24, LTBP1, MAP1A, WFDC2, SSPN, RIC3, TTC6, NCS1, MANEAL, ST8SIA2, SEMA3C, DKK3, HSPB6, ANOS1, MAPK4, ZNF385B, SORBS2, KCNIP1, GDNF, PRDM6, FGFR1, ITGB1BP2, SPEG, SLC35F1, ARHGEF10L, PYGM, FRZB, HOXB2, ACTA2, DUOXA2, TMOD1, CSRP1, SGCZ, TUBB6, PPP1R12A, DAAM2, ZNF503, LMOD1, AK4, EBF2, CCN4, FHL1, TPM1, EFEMP2, NEXN, PLEKHH2, PFN2, ANTXR2, SORBS1, TSHZ3, ITGB3, PCDH7, FGF11, WTIP, CAP2, CHRM2, PLAT, FMOD, SLC8A1, RAI14, MMP16, GTF2A1L, LOXL4, ACTG2, DNAH17, ATP1A2, QPCT, ADAMTSL1, CFL2, WWTR1, KIF5C, BTC, PRICKLE1, KIRREL1, PGM5, RIMS1, FLNC, PTGIS, ZBTB47, COL5A1, ZFHX4, FGF10, KLHL41, ELN, DYNC1I1, NAV3, AKAP6, MSRB3, DYRK3, IGF1, SCUBE2, EHD2, KLHL42, HOXA3, PRKAA2, ME3, TKTL1, CPED1, ZCCHC24, PRDM5, FLNA, FAT3, SLC2A4, FOXF2, CDNF, FILIP1, DNM3, ZEB1, NACC2, EGLN3, DDIT4L, PLCB4, BICC1, MAP1B, FGF5, ARHGAP24, TPD52L1, SHISA4, DNAJB5, MRGPRF, KCNIP4, SVIL, PLXNA4, PPP1R14A, PRKD1, LTBP3, PCOLCE2, EFNB3, MCAM, ZFPM2, PPP1R12B, EPHA7, SHC2, RFX2, RBM24, LRRC3, EML1, FREM2, NPAS3, PPP1R14C, GC, PKD2, ARHGEF25, FAT4, SCN5A, SETD7, SNCAIP, CRYAB, EPM2A, DCLK2, ROR2, VCL, BNC2, SLIT2, RYR3, SCD5, PRKG1, SYNM, CACNB2, LAMB1, SLC60A1, DDR2, ENAH, RUNX1T1, HSPB8, SYT12, SMTN, DGKB, SLITRK5, ARHGEF17, SH3PXD2A, TGFB3, DENND2A, LYPD5, KCNB1, RGS4, MPDZ, DES, COL27A1, DACH2, LURAP1, PDGFD, ETV4, DCBLD2, FXYD1, CLDN18, PDLIM3, VGLL3, RILPL1, TEAD1, TPPP3, FKBP10, HOXA2, FAM184A, TMEM45A, AKAP12, WDR35, PDZD2, ZNF532, SH3GL3, CACNA1C, EPHB1, CERS3, TGFB2, SPARCL1, IGF2, TACR2, CILP, BCHE, ANKRD6, PPARGC1A, WASF3, MYH11, BFSP1, KLF15, TUB, GEM, RYR2, FOXP2, NMNAT2, ARHGEF40, PRR16, GOLIM4, IRAG1, ME1, CSPG4, RRAS, WASF1, KL, CC2D2A, A4GNT, FN1, AMOTL1, SDK2, TNC, RBPMS, EMP2, SLC18A1, POPDC3, CD55, PPP1R12C, PTGS2, LIMS2, CALD1, SNAP25, THBS2, LTF, DST, CREB5, CAVIN1, KCNAB1, MTURN, FSTL3, ITGA5, RRAD, KCNMA1, PALLD, NES, FLRT2, ROBO2, DTNA, RGMA, HOXA4, PTPRU, JPH2, COL6A3, LRG1, SVEP1, DACT3, RRAGD, RSPO3, TGFB1I1
